Paper: PMC11430582
Source: Rummagene, which extracts columns of genes from supplementary tables. Genes are given as human symbols even where the study used another organism, and not in the table's order.

Column: cancers-16-03238.nxml-Table_1-Category
Genes (5): C2, C3, C4A, C5, C6
